Paper: PMC2719288
Gene lists read by software from the paper's tables and supplementary files (Rummagene). Names were converted to human gene symbols, whatever the organism studied; row order is not kept.

Column: v1.xml-Table_2-Gene
Genes (12): NOD2 KCNJ11 PPARG HLA-DRB1 IFIH1 INS IL2RA APOE PTPN22 IL23R TCF7L2 CTLA4
